Paper: PMC3531332
Source: Rummagene, which extracts columns of genes from supplementary tables. Genes are given as human symbols even where the study used another organism, and not in the table's order.

Column: pone.0052795.s001.docx-0-Gene
Caption: Detailed information on gene mutations and nucleotide changes is given in **Table S1**  Oncogene mutations and nucleotide changes included in OncoMap. (DOCX)  Click here for additional data file
Genes (28): BRAF, MDM2, ABL1, FGFR4, ERBB4, JAK2, FLT3, EPHA5, NRAS, EPHA3, NTRK1, FGFR3, KIT, KDR, CDK4, KRAS, ERBB2, FGFR1, RET, ALK, DDR2, AKT2, FGFR2, HRAS, PDGFRA, NTRK3, PIK3CA, EGFR
